Source: Rummagene, which extracts columns of genes from supplementary tables. Genes are given as human symbols even where the study used another organism, and not in the table's order.

Genes (6): COL5A1 COL6A2 DPYD KLHDC8A PDGFD PGM5
Column: vdad003_suppl_supplementary_file_s11.xlsx-PedcBioPortal-Gene
Caption: from the PedcBioPortal that were annotated for H3 status (K27M vs G34R/V vs WT) (**Supplementary File 11**)  Click here for additional data file

Genes (15): ANPEP COL12A1 COL6A2 DCT DPYD EMC9 HOXA5 HOXA7 LMX1B MMP3 NCS1 NEFL TMEM130 TMEM151A VSTM2L
Column: vdad003_suppl_supplementary_file_s11.xlsx-Castro-Gene
Caption: from the PedcBioPortal that were annotated for H3 status (K27M vs G34R/V vs WT) (**Supplementary File 11**)  Click here for additional data file

Paper: PMC9950856
